Gene lists read by software from the paper's tables and supplementary files (Rummagene). Names were converted to human gene symbols, whatever the organism studied; row order is not kept.

Genes (23): ZDHHC1, ZDHHC11, ZDHHC12, ZDHHC13, ZDHHC14, ZDHHC15, ZDHHC16, ZDHHC17, ZDHHC18, ZDHHC19, ZDHHC2, ZDHHC20, ZDHHC21, ZDHHC22, ZDHHC23, ZDHHC24, ZDHHC3, ZDHHC4, ZDHHC5, ZDHHC6, ZDHHC7, ZDHHC8, ZDHHC9
Column: fendo-13-992875.nxml--Unnamed_0
Caption: membrane or cytoplasm and detected in the nervous system at the translation level ( **Table 1**)  The subcellular location and nervous system expression of ZDHHCs. (The HPA database)ZDHHC1ZDHHC2ZDHHC3ZDHHC4ZDHHC5ZDHHC6ZDHHC7ZDHHC8ZDHHC9ZDHHC11ZDHHC12ZDHHC13ZDHHC14ZDHHC15ZDHHC16ZDHHC17ZDHHC18ZDHHC19ZDHHC20ZDHHC21ZDHHC22ZDHHC23ZDHHC24

Genes (70): ALDH1B1, AUP1, CANX, CAPN5, CAV1, CAV2, CD151, CD44, CD81, CKAP4, CLDN11, CTNND1, CYRIB, DCTN1, DNAJC5B, ECE1, ENG, EPC1, EVA1A, FLOT1, FLOT2, GALNT1, GLCE, GLG1, GPX8, HLA-B, HLA-C, JAM3, KAT6B, LAMTOR1, MDC1, MLEC, MMP14, MPST, MYOF, NOS3, NRAS, NRP1, NUMA1, PDLIM1, PLEC, PLSCR1, PLSCR3, PPOX, PRDX6, PROCR, PRPH, PTTG1IP, PVR, RALB, RALGDS, RAP2B, RAP2C, REEP5, RHOJ, RRAS, RRAS2, RTN4, SERPINH1, SLC1A5, SORBS3, STOM, STX12, TM4SF1, TRAPPC3L, TXNRD1, VAMP3, VAMP4, VAMP5, ZDHHC13
Column: Table_2.xlsx-Sheet1-RALA
Caption: Click here for additional data file

Genes (79): AHSG, ALB, ATP2A1, ATP6V1H, C3, CALR, CANX, CCT4, CKM, CRYAB, EEF1A2, EEF1G, EIF4A2, ENO3, FASN, FGG, GLO1, GSTM2, GSTM5, HADHA, HP, HPX, HSD17B12, HSP90AA1, HSP90B1, HSPA5, HSPA8, HSPD1, HSPE1, IDH2, ITIH4, MSN, MYH4, MYL1, MYL2, NEFH, NEFL, ORM1, PDIA3, PGAM2, PPIA, PRDX1, PRDX6, PRPF6, RPL10A, RPL13, RPL17, RPL21, RPL30, RPL31, RPL32, RPL34, RPL35A, RPL38, RPL4, RPL7, RPL7A, RPLP2, RPS13, RPS16, RPS19, RPS2, RPS3, RPS4X, RPS5, RPS7, S100A9, SOD1, SPTA1, SPTB, ST13, TPM2, TUBA1A, TUBA4A, TUBB, TUBB2A, TUBB3, TUBB4A, TUBB4B
Column: Table_1.xlsx-DRG-GSTM1
Caption: Click here for additional data file

Genes (15): ZDHHC1, ZDHHC13, ZDHHC16, ZDHHC17, ZDHHC2, ZDHHC20, ZDHHC21, ZDHHC24, ZDHHC3, ZDHHC4, ZDHHC5, ZDHHC6, ZDHHC7, ZDHHC8, ZDHHC9
Column: Table_7.xlsx-BRCA-Query
Caption: Click here for additional data file

Genes (5): ZDHHC13, ZDHHC2, ZDHHC20, ZDHHC3, ZDHHC5
Column: Table_7.xlsx-COAD-Unnamed_0
Caption: Click here for additional data file

Genes (15): ZDHHC13, ZDHHC14, ZDHHC15, ZDHHC17, ZDHHC18, ZDHHC2, ZDHHC20, ZDHHC21, ZDHHC24, ZDHHC3, ZDHHC4, ZDHHC5, ZDHHC6, ZDHHC8, ZDHHC9
Column: Table_7.xlsx-GBM-Query
Caption: Click here for additional data file

Genes (9): ZDHHC13, ZDHHC17, ZDHHC18, ZDHHC20, ZDHHC21, ZDHHC3, ZDHHC4, ZDHHC5, ZDHHC6
Column: Table_7.xlsx-HNSCC-Query; Table_7.xlsx-HNSCC-Query_1
Caption: Click here for additional data file

Genes (13): ZDHHC13, ZDHHC17, ZDHHC18, ZDHHC2, ZDHHC20, ZDHHC21, ZDHHC23, ZDHHC3, ZDHHC4, ZDHHC5, ZDHHC6, ZDHHC7, ZDHHC9
Column: Table_7.xlsx-LSCC-Unnamed_0; Table_7.xlsx-LSCC-Unnamed_8
Caption: Click here for additional data file

Genes (11): ZDHHC13, ZDHHC17, ZDHHC2, ZDHHC20, ZDHHC21, ZDHHC3, ZDHHC4, ZDHHC5, ZDHHC6, ZDHHC7, ZDHHC9
Column: Table_7.xlsx-LUAD-Query; Table_7.xlsx-LUAD-Query_1
Caption: Click here for additional data file

Genes (11): ZDHHC13, ZDHHC17, ZDHHC18, ZDHHC2, ZDHHC20, ZDHHC21, ZDHHC3, ZDHHC4, ZDHHC5, ZDHHC6, ZDHHC7
Column: Table_7.xlsx-UCEC-Query; Table_7.xlsx-UCEC-Query_1
Caption: Click here for additional data file

Genes (13): ZDHHC13, ZDHHC17, ZDHHC18, ZDHHC2, ZDHHC20, ZDHHC21, ZDHHC24, ZDHHC3, ZDHHC4, ZDHHC5, ZDHHC6, ZDHHC7, ZDHHC9
Column: Table_7.xlsx-CCRCC-Query; Table_7.xlsx-CCRCC-Query_1
Caption: Click here for additional data file

Genes (8): ZDHHC13, ZDHHC17, ZDHHC20, ZDHHC24, ZDHHC3, ZDHHC4, ZDHHC5, ZDHHC6
Column: Table_7.xlsx-OV-Query; Table_7.xlsx-OV-Query_1
Caption: Click here for additional data file

Paper: PMC9478578
